Gene lists read by software from the paper's tables and supplementary files (Rummagene). Names were converted to human gene symbols, whatever the organism studied; row order is not kept.

Genes (13): LFNG, GDF3, TBXT, COL11A2, DLL3, DSTYK, DHX40, NBPF20, TBX6, SOX9, HES7, FGFR1, PTK7
Column: wjo-16-6-104853.nxml-Table_1-Gene_name

Paper: PMC12179907
